Source: Rummagene, which extracts columns of genes from supplementary tables. Genes are given as human symbols even where the study used another organism, and not in the table's order.

Genes (130): NRP2, HIP1R, PLA2G4F, RGS16, TAMALIN, IL2RB, ENDOD1, MYO1E, POU2AF1, PLAUR, TNFAIP3, ADGRG1, LACTB, LTA, ACOXL, CHST2, ASB2, RASGEF1B, REL, NRP1, WNT3, TAGAP, SWAP70, ZCCHC18, IGSF3, CHCHD10, ITIH5, NR4A2, CD160, DUSP4, GNA14, NR4A3, ARHGAP20, CREM, STX11, RGS12, COLQ, CD83, NCF4, BCL6, TNFRSF9, ARHGAP18, IFT80, LITAF, LY6D, OSBPL3, CYTH3, ODC1, CD82, ACTN2, NEURL3, DUSP5, PHACTR2, TGIF1, XCL1, SYT13, CARM1, TRPM1, IRF8, RLN3, XDH, MAP3K8, SNX18, GSAP, SLC16A3, NIBAN1, CTLA4, IKZF2, MARCKSL1, PDZK1IP1, TRIB1, NR1I4, TNFRSF4, CISH, TESC, FDX1, PHLDA1, SAMSN1, CD74, MAPRE2, TBX21, ICAM1, TSC22D1, RNF43, CCL22, LAD1, BHLHE40, IFITM2, THY1, TNFRSF25, CTSW, CBLB, NR4A1, RASSF3, MXD1, KDM2B, CYTH4, FOSL2, NFKB2, UHRF1, LGALS1, SGK1, TOR3A, CD24, GADD45B, CD274, RCN1, NRGN, POU2F2, PRNP, KIT, LMNA, IL2RA, PPM1L, FASLG, HOPX, PRC1, NFKBID, IKZF4, TNFRSF1B, C1QL3, ECM1, CCR6, TUBB2B, GSTO1, BASP1, ENO3, TNFRSF18, BCL2L11, IL6R
Column: 41467_2025_55839_MOESM4_ESM.xlsx-Table_2c-Unnamed_8

Genes (123): AREG, CCL22, MAP3K8, BHLHE40, IKZF3, POU2F2, ZEB2, ITGB8, KDM2B, MYO1E, SLC16A3, CD24, EOMES, ACOXL, VPREB3, NRP2, PLA2G2D, RCN1, IL15, ENO3, TEX15, TAGAP, TNFRSF9, CD200, PHLDA1, MEF2C, GBP5, REL, MCTP1, CHML, TNFRSF1B, XDH, IKZF4, GADD45G, CXCL16, PRSS23, TNFAIP3, ID1, NFKB1, GBP3, RASGEF1B, NFKBIA, DNAH12, PLAUR, CD274, TNFSF4, IL2RB, NIBAN1, FOSB, FOSL2, PPIC, MAPRE2, GPR171, CD83, SPRY1, CD72, HOPX, NRGN, CD22, RLN3, PDZK1IP1, TMOD1, RNF144A, TNFRSF4, PRR5L, BATF, STX11, SELP, RELB, CD86, NR4A1, WNT10A, DUSP4, FASLG, HIP1R, BCL3, BCL2L11, TRPM1, IFITM3, DUSP5, GNPNAT1, ARHGAP20, SLC22A2, ZC3H12A, CXCL10, TUBB3, PDCD1LG2, LITAF, NEK6, FSCN1, TNNI1, TRIB1, TNFRSF18, ENDOD1, RGS16, NR4A2, PHLDA3, SLC7A2, DUSP8, GRAMD1B, XCL1, HIVEP1, PPARGC1A, NFKB2, MARCKSL1, CISH, NR4A3, IGSF3, KCTD1, CHCHD10, RARG, GADD45B, LMNA, NEURL3, SWAP70, GSAP, RRAD, IKZF2, CCL4, NFKBID, LAD1, CD74, POU2AF1
Column: 41467_2025_55839_MOESM4_ESM.xlsx-Table_2d-Unnamed_9

Paper: PMC11742425
